Paper: PMC12339368 (part 2 of 3)
Gene lists read by software from the paper's tables and supplementary files (Rummagene). Names were converted to human gene symbols, whatever the organism studied; row order is not kept.

Column: 41380_2025_2967_MOESM8_ESM.xlsx-VPA_SFN-control_DEGs-VPA_SFN_Treated_Neural_Progneitor_Cell_DEGs
Genes (1926): A4GALT AARSD1 ABCA9 ABCC10 ABCC6 ABCF2 ABCG2 ABCG4 ABHD12B ABHD15 ABHD16A ABHD6 ABI3BP ABL1 ABLIM3 ABO ABTB2 ABTB3 ACACA ACAT2 ACBD7 ACE ACHE ACKR1 ACLY ACOT13 ACSS1 ACSS2 ACTB ACTL6B ACTMAP ACTN2 ACTN4 ACTR3 ACVRL1 ADA2 ADAM11 ADAM23 ADAM28 ADAMTS15 ADAMTS2 ADAMTS4 ADAMTS6 ADCY5 ADCY6 ADD2 ADGRA2 ADGRB2 ADGRB3 ADGRL4 ADI1 ADM ADM5 ADRA2C AFAP1L1 AFF2 AFP AGAP2 AGAP6 AHNAK2 AIFM3 AIMP2 AJUBA AK4 AK5 AK7 AK9 AKAP6 AKR1C2 AKR1C3 AKT2 ALCAM ALDH16A1 ALDH5A1 ALG12 ALKBH4 ALPK1 ALPL ALYREF AMER2 AMOTL2 ANG ANGPTL1 ANKRD1 ANKRD16 ANKS1B ANO5 ANPEP AP1S3 AP3S1 AP5S1 APBA2 APLN APLNR APPL1 AQP3 AQP4 ARAP1 ARFGAP2 ARG2 ARHGAP1 ARHGAP18 ARHGAP23 ARHGAP33 ARHGEF11 ARHGEF17 ARHGEF3 ARHGEF40 ARL9 ARMC3 ARMC5 ARPP21 ARRDC4 ARVCF ASB1 ASDURF ASPHD1 ASPNAT ASPSCR1 ASS1 ASXL2 ATAD3B ATAT1 ATCAY ATF4 ATF5 ATG4A ATG4D ATG9A ATOSA ATP10D ATP1A3 ATP1B2 ATP2A3 ATP2B3 ATP2B4 ATP5MC2 ATP6V0A2 ATP8A1 ATP8A2 ATP8B3 ATXN1 AVEN AXIN1 AXIN2 B2M B3GAT1 B3GNT8 B3GNT9 B4GALNT1 B4GALNT3 B4GALNT4 B4GALT2 B4GALT4 BACC1 BAIAP2 BAIAP2L1 BAIAP3 BANP BARX1 BATF3 BBX BCAM BCAR3 BCAT1 BCL11B BCL2L2-PABPN1 BCL3 BCL6B BCL9L BCORL1 BEAN1 BEGAIN BEND3 BEND4 BEND6 BEX2 BEX5 BID BIVM-ERCC5 BLVRB BMAL1 BMP3 BMP4 BMP8B BOC BRAT1 BRD1 BRINP1 BRPF3 BST2 BTBD8 BTD BZW1 C12orf57 C14orf132 C14orf39 C19orf12 C19orf84 C1QL1 C1QL4 C1RL C1orf115 C1orf159 C1orf94 C3orf52 C6orf47 C8orf33 C8orf58 C8orf88 CA5B CABCOCO1 CABP1 CABYR CACNA1G CACNA2D2 CACNB4 CADM1 CADM3 CALCB CALCOCO2 CALN1 CALY CAMKMT CAMSAP1 CAPG CAPN10 CAPN2 CAPN6 CARD11 CARMIL1 CARMIL2 CASP2 CAV2 CBLN1 CBLN2 CBR3 CBS CBX2 CCDC102A CCDC120 CCDC122 CCDC142 CCDC149 CCDC150 CCDC152 CCDC33 CCDC34 CCDC69 CCDC86 CCM2L CCN1 CCN2 CCND2 CCPG1 CD109 CD248 CD302 CD34 CD38 CD40 CD55 CD6 CD74 CD9 CD96 CDC42BPG CDCA5 CDH22 CDH23 CDH5 CDK18 CDK2AP1 CDK3 CDK4 CDK5R2 CDKN2A CDKN2C CDKN3 CDT1 CELF4 CELF5 CEND1 CENPV CEP126 CEP19 CEP55 CEP85L CERK CETN3 CFAP300 CFAP36 CFAP410 CFAP69 CFAP74 CFAP95 CGN CGREF1 CHCHD1 CHD5 CHEK2 CHERP CHGB CHMP4A CHPF2 CHRD CHRDL1 CHRM4 CHRNA4 CHRNB1 CHST1 CHST6 CHST9 CILP2 CIMIP5 CITED1 CLDN1 CLDN10 CLDN11 CLDN3 CLGN CLIC6 CLIP3 CLMN CLN6 CLU CLVS2 CMKLR1 CMTM3 CMTM7 CNFN CNN2 CNNM2 CNNM3 CNP CNTN1 COBL COCH COIL COL1A1 COL24A1 COL5A1 COL6A2 COL8A2 COL9A2 COL9A3 COMP COMTD1 COPRS COQ7 CORO2A COX6B2 COX7C COXFA4L2 CPEB1 CPED1 CPM CPNE2 CPNE7 CPNE8 CRABP1 CRABP2 CRAMP1 CRB1 CRB2 CREB3L1 CREB3L4 CREG1 CRHR1 CRIP1 CRTAC1 CRTC1 CRYL1 CSMD2 CSRP2 CTBP1 CTBS CTHRC1 CTNNA2 CTNNB1 CTPS1 CTSH CTSL CTSV CTTNBP2 CUEDC1 CUL1 CUL4A CUL7 CXCL12 CYC1 CYGB CYP20A1 CYP2J2 CYP2S1 CYP39A1 CYREN CYRIA CYTH2 CYTL1 DACT3 DAPK1 DBNDD1 DCAF15 DCHS2 DCLK3 DCP1A DDAH2 DDR1 DDX11 DDX51 DDX56 DDX6 DENND1C DERL2 DERPC DES DESI1 DGKA DHCR24 DHCR7 DHRS13 DHRS2 DHRS4 DHX33 DHX34 DHX37 DHX9 DIAPH2 DIPK1A DIS3L DKK2 DLAT DLG5 DLL1 DLX4 DMKN DNAAF3 DNAJB12 DNAJB2 DNAJC12 DNAJC6 DNASE2 DNER DNLZ DNM3 DOC2A DOC2B DOCK11 DOLPP1 DPH2 DPH7 DPP10 DPP4 DPY19L3 DPYD DPYSL4 DRAXIN DRC10 DRC4 DSC2 DSC3 DSG2 DSP DTL DTNA DTX1 DTX4 DUS1L DUS3L DUSP6 DUSP8 DVL1 DVL2 DYDC2 DYNC2I1 DYNLT5 DYRK3 E2F5 E4F1 EARS2 ECEL1 ECHDC2 ECHDC3 ECSCR EDIL3 EEF1A1 EEF1A2 EEIG1 EFCC1 EFHD1 EFNA3 EFR3B EFS EGLN2 EGLN3 EGR1 EGR2 EHBP1L1 EHD1 EHD2 EHMT2 EIF4A3 ELAPOR1 ELAVL2 ELAVL3 ELAVL4 ELF4 ELFN2 ELOVL2 ELOVL3 ELOVL6 ELP5 EMC1 EME2 EMILIN2 EML2 ENO2 ENPP5 EPB41L2 EPB41L3 EPB41L5 EPCAM EPHA2 EPHB1 EPOR ERBB3 ERC1 ERC2 ERCC5 ERG28 ERICH2 ERICH5 ERMAP ERMP1 ERO1B ESX1 ESYT1 ESYT3 ETNK2 EWSR1 EXPH5 EXTL2 F11R F12 F13A1 F7 FAAP100 FABP3 FABP7 FADS2 FAIM2 FAM110C FAM120AOS FAM133A FAM133B FAM162B FAM167B FAM174B FAM181A FAM217B FAM219B FAM241A FAM53B FAM89A FANCA FANK1 FASN FBLN5 FBP1 FBXL16 FBXL18 FBXL7 FBXO16 FBXO17 FBXO2 FBXO46 FEM1A FGD5 FGF18 FGF23 FGFR1 FGFR3 FGFR4 FHL1 FIBCD1 FJX1 FKBP1B FKRP FLCN FLNA FLRT1 FMC1-LUC7L2 FMNL1 FNDC1 FOSL2 FOXA3 FOXI2 FOXK1 FOXO3B FOXO4 FOXO6 FRAS1 FRMD5 FRMD8 FXYD1 FXYD5 FXYD7 FZD2 FZD4 FZD7 FZD9 G3BP1 GAB2 GABARAPL1 GABRA2 GABRA3 GABRA5 GABRD GABRG2 GABRQ GADD45G GAL GAL3ST1 GALNT10 GALNT12 GALNT14 GALNT18 GAREM2 GART GAS6 GAS7 GASK1B GATD1 GBE1 GBP2 GBX2 GCA GCAT GCN1 GCNT2 GCOM1 GCSAM GDAP1L1 GEM GFER GFOD2 GFRA2 GFY GGT5 GIGYF1 GIPC3 GJC1 GJD3 GLB1L2 GLI2 GLIPR2 GLRX GLT8D2 GLYATL1 GLYCTK GMDS GMEB1 GMEB2 GMPR GNAO1 GNAS GNB3 GNPTAB GOLGA3 GOLGA8Q GOLGA8T GPC3 GPC4 GPC5 GPR155 GPR157 GPR158 GPR160 GPR176 GPR4 GPR50 GPR55 GPRIN2 GRAMD1C GRAMD4 GRIA3 GRID1 GRID2IP GRIK2 GRIK3 GRIK4 GRIN2D GRM8 GRTP1 GSTM1 GTF2I GTF2IRD1 GTF2IRD2 GTF2IRD2B GTF3C6 GTSE1 GUCA1A GUCD1 GUCY1B1 GZF1 H1-0 H2AC18 H2AX H2BC12 H2BC6 H6PD HAGHL HAPLN3 HAPLN4 HCFC1 HCN3 HDAC7 HEATR1 HEBP1 HERC3 HERC5 HES5 HES7 HEYL HIC2 HIF3A HIVEP2 HLA-B HLA-C HLA-DMB HLA-DQA1 HLA-E HLA-F HMCN1 HMGCLL1 HMGCR HMGCS1 HMGN5 HNRNPA1 HPCA HPCAL4 HPS3 HPSE HRH2 HS3ST4 HSD11B2 HSPA12A HSPA12B HSPA1B HSPA2 HTATIP2 HTRA1 HUNK HYCC2 IBA57 ICAM1 ICAM5 ID4 IFI30 IFI6 IFIT1 IFITM1 IFT25 IFT80 IGDCC3 IGF1R IGF2 IGFBP2 IGFBP3 IGLON5 IGSF1 IGSF3 IGSF9B IL13RA2 IL17RA IL17RD IL1RAP IMPA2 IMPG1 INAVA ING3 ING5 INPP1 INPPL1 INSIG1 INSIG2 INSM1 INSYN1 INTS5 IPO4 IRF2BP2 IRF2BPL IRS1 IRX4 ITGA2B ITGA4 ITGA6 ITIH5 ITM2A ITPKC ITPR3 ITPRIP ITPRIPL2 JAG1 JAK3 JAKMIP1 JAM2 JAZF1 JHY JMJD1C JPH1 JPH3 JPH4 JPT2 KANK2 KARS1 KAT5 KATNAL2 KBTBD4 KBTBD8 KCNA1 KCNA2 KCNA6 KCNC3 KCNG3 KCNH3 KCNH4 KCNH7 KCNIP1 KCNIP2 KCNIP3 KCNJ10 KCNJ6 KCNJ8 KCNK15 KCNK5 KCNN1 KCNN3 KCNQ1 KCNQ2 KCNQ5 KCNS3 KCTD15 KCTD19 KCTD2 KCTD7 KDM4A KDM4C KHDRBS1 KIAA0040 KIAA0753 KIF5A KIFC2 KIRREL1 KIRREL2 KIT KLF13 KLF9 KLHDC8B KLHL11 KLHL21 KLHL22 KLHL25 KLHL42 KLHL5 KLHL7 KLK1 KNDC1 KPNB1 KPTN KREMEN1 KREMEN2 KRT222 KSR1 L1TD1 L3HYPDH L3MBTL3 LACTB LAMA3 LAMA5 LAMB1 LAMP3 LANCL2 LANCL3 LAPTM5 LARGE2 LAYN LBHD1 LCP1 LCTL LDB2 LDLR LEF1 LETM1 LGALS1 LGALS3 LGI4 LHFPL3 LHFPL4 LIMD1 LIN7A LINGO1 LINGO2 LIPG LIPH LLGL1 LLGL2 LMO3 LMO7 LMOD1 LMTK3 LNP1 LOC102724159 LOC128125822 LONRF2 LONRF3 LOX LOXL1 LPCAT2 LPIN1 LPP LRAT LRBA LRFN1 LRMDA LRP3 LRP5 LRRC3B LRRC4 LRRC41 LRRC69 LRRN1 LRRTM4 LSM7 LSP1 LSS LURAP1L LYN LYNX1 LYPD3 LZTS2 MACROH2A2 MAGED4B MAGI1 MAL MAN1A1 MAN2A2 MANBA MANSC1 MAOA MAP2K1 MAP2K7 MAP3K15 MAP3K21 MAPK1IP1L MAPT MARCKSL1 MAST1 MATK MAU2 MBD3 MBOAT1 MCAM MCC MCF2L2 MCM2 MCM3AP MCM5 MCM7 MCUB MDGA1 MDP1 ME1 MED24 MEGF10 MEGF11 MEIG1 MEIOC MEIS2 MELTF MEPCE MEST METTL16 METTL9 MEX3B MGARP MGAT2 MICAL1 MIDN MISP3 MKNK2 MLF1 MLLT1 MLLT3 MLXIPL MMAA MMAB MME MMP14 MMP25 MOCS3 MORN2 MOV10 MOXD1 MPDU1 MPP7 MPPED1 MRM2 MRPL54 MRPS24 MRPS26 MRPS7 MRTO4 MSANTD3 MSI1 MSMO1 MSX1 MSX2 MT1E MT1F MT1X MT2A MTA1 MTA2 MTA3 MTARC2 MTG2 MTHFD1L MTHFS MTRES1 MTURN MUC3A MUSK MVD MVK MXI1 MYBL1 MYC MYO19 MYO1D MYO6 MYRF MYT1 NAB2 NABP1 NACC1 NALF1 NAP1L2 NAT16 NCAM1 NCAM2 NCAN NCCRP1 NCDN NCEH1 NCKAP1L NCOA7 NCSTN NDNF NDRG1 NDRG2 NDST1 NDUFAF2 NDUFAF5 NDUFB11 NDUFB4 NDUFC2 NEDD4L NEDD8-MDP1 NEFH NEFL NEFM NEK6 NES NEURL1B NEURL4 NEUROG3 NFATC1 NFATC2 NFE2L3 NGEF NGFR NID1 NIPAL3 NKD1 NKD2 NKX6-2 NLGN3 NME6 NME7 NMNAT2 NMRK1 NMU NOP2 NOTUM NPIPA2 NPIPB2 NPL NPM2 NPR1 NPTX2 NRG1 NRGN NRSN1 NRXN1 NRXN2 NSG1 NSG2 NSUN4 NTHL1 NTS NUAK1 NUAK2 NUDT15 NUDT16L1 NUP62CL NXPH3 OAS3 OCLN OGDHL OGFOD3 OIP5 OLFM1 OLFM2 OLFML2A ONECUT2 OPTN OR1F1 OR2A5 OSBPL6 OSBPL8 OSTF1 OTUB1 OTULINL P2RY11 P3H3 P4HA2 PABPC1L2A PABPC1L2B PABPC4L PACSIN3 PADI2 PAIP2B PAK3 PAK4 PAK5 PALM3 PALMD PAQR5 PAQR9 PARP11 PARVA PARVG PATZ1 PAX5 PCBP3 PCDH10 PCDH11X PCDH11Y PCDHA11 PCLO PCNT PCP4L1 PCSK1 PCSK1N PCSK2 PCSK5 PCSK6 PCSK9 PCYT2 PDCD11 PDE12 PDE4A PDE4B PDE8A PDF PDGFB PDK4 PDLIM1 PDLIM3 PEAR1 PELI2 PEMT PENK PFAS PFKFB2 PFKM PGAM5 PGAP2 PGGT1B PGRMC1 PHACTR1 PHACTR3 PHF10 PHF2 PHF5A PHLDA1 PHLDA3 PHLDB1 PHYHIP PI4K2B PIAS4 PIDD1 PIEZO1 PIEZO2 PIGW PIK3AP1 PIK3C2B PIK3CD PIK3R5 PIM1 PIPOX PITPNM3 PLA2G3 PLA2G4A PLA2G7 PLA2R1 PLAAT3 PLAGL1 PLAU PLBD2 PLCB2 PLCL1 PLCXD1 PLCXD2 PLEKHA4 PLEKHB1 PLEKHD1 PLEKHG2 PLEKHG5 PLEKHH1 PLEKHH2 PLEKHJ1 PLEKHO1 PLOD2 PLP2 PLPP2 PLPP3 PLS1 PLXDC1 PLXNA2 PLXNB1 PMEL PMF1 PNO1 PNPLA3 PNRC1 PODN PODXL POFUT4 POLR1B POLR2A POLR2D POLR3GL POM121 POMGNT1 POPDC3 POU2AF3 POU3F1 POU4F1 PPAN-P2RY11 PPARG PPARGC1A PPARGC1B PPFIBP2 PPIC PPM1J PPM1N PPP1CB PPP1R14A PPP1R14B PPP1R14C PPP1R15B PPP1R16B PPP1R1B PPP1R1C PPP1R8 PPP2CA PPP2R2C PPP3CA PPP4R1 PPP4R4 PPRC1 PRAF2 PRCP PRDM11 PRDM15 PRELID2 PREX1 PRKAR1B PRKCB PRKCD PRKCG PRKCI PROB1 PROCR PROS1 PRPF3 PRPF8 PRRC2B PRRG1 PRRG3 PRRT2 PRRT4 PRRX2 PRSS12 PRSS35 PRXL2C PSD PSD2 PSMB8 PSMG3 PSTPIP2 PTBP1 PTER PTGES PTGR1 PTGS1 PTPN18 PTPN5 PTPRD PTPRN2 PTPRO PUS1 PUSL1 PWWP3B PXDC1 PXK PYGL PYGO2 PYM1 QKI QPCT QTRT1 RAB11FIP4 RAB27B RAB29 RAB33A RAB34 RAB37 RAB3A RAB3B RAB3C RAB3IP RAB40C RAB7A RABEP2 RAC2 RAD51D RADX RAI2 RALGDS RAMP2 RAPGEF1 RARB RARG RASD2 RASGEF1A RASGRP2 RASL12 RASSF2 RASSF5 RAVER1 RBFOX3 RBM14 RBM15 RBM15B RBM20 RBM3 RBM45 RBP1 RBP7 RCAN3 RCBTB2 RCC1 RCC1L RCC2 RCN3 RDH13 RELT REPIN1 RET REXO1 RGL3 RGMA RGPD6 RGS10 RGS17 RGS4 RGS6 RGS7 RHBDD3 RHEB RHOF RHOJ RHOU RIGI RIMS2 RINL RIPOR1 RIPOR2 RNASE4 RNF227 RNH1 RNPEPL1 ROBO3 RPL22 RPL6 RPS8 RRM2 RRP1 RSPO4 RSPRY1 RTBDN RTN4RL1 RTN4RL2 RUNDC1 RXRG S100A2 S1PR1 S1PR3 SALL2 SAMD10 SAMD4A SAMD9 SAMD9L SAMHD1 SAT2 SAYSD1 SBK3 SCAMP1 SCCPDH SCD SCN1A SCN3A SCN3B SCN4A SCNN1D SCO2 SCPEP1 SCRIB SCUBE3 SDK1 SELENOP SELL SEMA3D SEMA4C SEMA4G SEPHS1 SEPTIN3 SEPTIN4 SEPTIN6 SERPINB9 SERPING1 SERPINH1 SERPINI1 SESN3 SETD1B SETD6 SETD7 SEZ6L2 SF3A2 SFMBT2 SFRP2 SFXN5 SGIP1 SGSM1 SH2B3 SH3BGR SH3BP5 SH3GL3 SH3KBP1 SH3RF1 SHANK1 SHBG SHC2 SHE SHFL SHISA7 SHROOM3 SHTN1 SIAE SIAH3 SIRAL1 SIRT7 SIX5 SKAP2 SKI SLC12A2 SLC12A5 SLC12A7 SLC13A5 SLC16A10 SLC16A3 SLC16A7 SLC17A7 SLC18A3 SLC18B1 SLC19A3 SLC1A1 SLC1A2 SLC20A1 SLC25A22 SLC25A23 SLC25A27 SLC25A29 SLC25A30 SLC2A1 SLC2A12 SLC2A4 SLC2A6 SLC30A3 SLC35B2 SLC35D1 SLC35D2 SLC35E1 SLC35E2B SLC35F2 SLC37A1 SLC37A2 SLC38A12 SLC39A8 SLC40A1 SLC43A3 SLC45A1 SLC46A3 SLC4A10 SLC4A11 SLC4A8 SLC5A6 SLC66A1 SLC66A3 SLC6A1 SLC6A15 SLC6A9 SLC7A10 SLC7A2 SLC7A6 SLC8A1 SLC8A2 SLC9A9 SLCO4C1 SLFN13 SLIT1 SLIT3 SLITRK1 SLITRK3 SMAD9 SMARCA4 SMARCD1 SMG5 SMG9 SMIM10 SMIM24 SMN1 SMN2 SMO SMOC1 SMPD4 SMYD3 SMYD5 SNAP25 SNAPC4 SNCA SNCB SNRNP70 SNX15 SNX2 SNX22 SNX25 SNX33 SOCS3 SOCS7 SOD3 SORBS1 SORCS1 SORCS3 SOX4 SP100 SPA17 SPACA6 SPAG6 SPAG7 SPARC SPATA6L SPATS2L SPEF2 SPEG SPHK1 SPIN4 SPINDOC SPINT1 SPIRE2 SPOCK2 SPOCK3 SPOUT1 SPSB1 SPTBN5 SRCAP SRCIN1 SRF SRM SRRM2 SRRM3 SRRT SRSF2 SRSF3 SRSF6 SRSF7 SRSF9 SSBP3 SSC5D SSH1 SSH3 ST3GAL2 ST3GAL3 ST3GAL4 ST3GAL5 ST6GALNAC5 ST8SIA3 STAC2 STAT5B STBD1 STC1 STEAP1 STK26 STK36 STK40 STOM STOML3 STRA6 STX1B STX3 STXBP1 STXBP2 SULT1B1 SULT1C2 SULT2B1 SURF2 SURF6 SUSD3 SUSD4 SUV39H1 SVIP SVOPL SYDE1 SYN1 SYNCRIP SYNDIG1 SYNPO SYNPO2 SYNPR SYNRG SYP SYPL2 SYT13 SYT14 SYT17 SYT7 SYT9 SYTL4 TACR3 TADA2B TAF4B TAF5L TAF6L TAF8 TAFA4 TAGLN3 TAL1 TAMALIN TAPBPL TARBP2 TAX1BP3 TBC1D14 TBC1D24 TBC1D31 TBC1D8B TCEAL2 TCEAL3 TCEAL4 TCEAL5 TCEAL7 TCF15 TCF3 TCF7 TCHP TDRD7 TDRP TEC TEDC2 TELO2 TEN1 TENM1 TESC TESMIN TEX15 TEX26 TF TFEB TFPI TFPT TGFBR3L TGFBRAP1 TGIF2 THBS1 THBS2 THEM4 THEMIS2 THOC6 THOP1 THPO TIE1 TIGD5 TIMCC TIMELESS TIMM44 TIMP3 TINCR TJAP1 TJP3 TKFC TKT TLCD2 TLCD4 TLE2 TLR1 TM7SF2 TM9SF1 TMBIM1 TMCC3 TMED1 TMEM100 TMEM102 TMEM119 TMEM130 TMEM132E TMEM134 TMEM151A TMEM200A TMEM200B TMEM200C TMEM222 TMEM229B TMEM240 TMEM255A TMEM255B TMEM26 TMEM271 TMEM35A TMEM37 TMEM39B TMEM45A TMEM54 TMEM59L TMEM63C TMEM74 TMEM8B TMIE TMSB4X TNFAIP2 TNFAIP8 TNFRSF19 TNIP2 TNN TNNT1 TOE1 TONSL TOP3A TOP3B TOX2 TP53I11 TP53I3 TPBGL TPD52L1 TPM1 TPMT TPP1 TPPP TPPP3 TPTEP2-CSNK1E TRH TRIM11 TRIM14 TRIM28 TRIM36 TRIM38 TRIM47 TRIM6 TRIM66 TRMT1 TRMT2A TRMT61A TRPC3 TRPM8 TRRAP TSHZ2 TSHZ3 TSKU TSPAN15 TSPAN7 TTC33 TTC39A TTYH1 TUBA4A TUBB TUBB4A TULP3 TXLNA TXLNB TXNDC15 TXNDC16 U2AF1L4 U2AF2 UAP1L1 UBE2E3 UBFD1 UBIAD1 UBLCP1 UBXN6 UCK1 UCP1 UFC1 UGDH UGT3A2 UGT8 ULBP1 ULK1 UNC119B UNC13A UNC5A UNG UNK UNKL UPF1 URB1 URB2 USP21 USP4 UXS1 VANGL2 VAV3 VCL VEGFC VGLL3 VGLL4 VIPAS39 VIPR2 VPS13A VSIG10L VSNL1 VWA5A VWF WASF1 WDR18 WDR3 WDR4 WDR49 WDR5 WDR6 WDR72 WFIKKN1 WHRN WIF1 WIPF1 WIPF3 WIZ WLS WTIP WWOX XKR8 YBX2 YJEFN3 YRDC ZBTB3 ZBTB37 ZBTB9 ZC3H3 ZC3H7B ZC3HAV1 ZCCHC12 ZCCHC17 ZDHHC11B ZDHHC15 ZDHHC18 ZDHHC19 ZDHHC7 ZFTA ZFYVE28 ZMAT2 ZMYM3 ZMYND19 ZNF215 ZNF219 ZNF282 ZNF3 ZNF324 ZNF333 ZNF335 ZNF385D ZNF415 ZNF428 ZNF446 ZNF48 ZNF490 ZNF496 ZNF512B ZNF543 ZNF544 ZNF548 ZNF554 ZNF574 ZNF587 ZNF592 ZNF598 ZNF696 ZNF710 ZNF740 ZNF746 ZNF764 ZNF804A ZNF837 ZNHIT2 ZXDC ZYG11A

Column: 41380_2025_2967_MOESM8_ESM.xlsx-VPA_SFN-control_DEGs-Unnamed_1
Genes (1939): A4GALT AARSD1 ABCA9 ABCC10 ABCC6 ABCF2 ABCG2 ABCG4 ABHD12B ABHD15 ABHD16A ABHD6 ABI3BP ABL1 ABLIM3 ABO ABTB2 ABTB3 ACACA ACAT2 ACBD7 ACE ACHE ACKR1 ACLY ACOT13 ACSS1 ACSS2 ACTB ACTL6B ACTMAP ACTN2 ACTN4 ACTR3 ACVRL1 ADA2 ADAM11 ADAM23 ADAM28 ADAMTS15 ADAMTS2 ADAMTS4 ADAMTS6 ADCY5 ADCY6 ADD2 ADGRA2 ADGRB2 ADGRB3 ADGRL4 ADI1 ADM ADM5 ADRA2C AFAP1L1 AFF2 AFP AGAP2 AGAP6 AHNAK2 AIFM3 AIMP2 AJUBA AK4 AK5 AK7 AK9 AKAP6 AKR1C2 AKR1C3 AKT2 ALCAM ALDH16A1 ALDH5A1 ALG12 ALKBH4 ALPK1 ALPL ALYREF AMER2 AMOTL2 ANG ANGPTL1 ANKRD1 ANKRD16 ANKS1B ANO5 ANPEP AP1S3 AP3S1 AP5S1 APBA2 APLN APLNR APPL1 AQP3 AQP4 ARAP1 ARFGAP2 ARG2 ARHGAP1 ARHGAP18 ARHGAP23 ARHGAP33 ARHGEF11 ARHGEF17 ARHGEF3 ARHGEF40 ARL9 ARMC3 ARMC5 ARPP21 ARRDC4 ARVCF ASB1 ASDURF ASPHD1 ASPNAT ASPSCR1 ASS1 ASXL2 ATAD3B ATAT1 ATCAY ATF4 ATF5 ATG4A ATG4D ATG9A ATOSA ATP10D ATP1A3 ATP1B2 ATP2A3 ATP2B3 ATP2B4 ATP5MC2 ATP6V0A2 ATP8A1 ATP8A2 ATP8B3 ATXN1 AVEN AXIN1 AXIN2 B2M B3GAT1 B3GNT8 B3GNT9 B4GALNT1 B4GALNT3 B4GALNT4 B4GALT2 B4GALT4 BACC1 BAIAP2 BAIAP2L1 BAIAP3 BANP BARX1 BATF3 BBX BCAM BCAR3 BCAT1 BCL11B BCL2L2-PABPN1 BCL3 BCL6B BCL9L BCORL1 BEAN1 BEGAIN BEND3 BEND4 BEND6 BEX2 BEX5 BID BIVM-ERCC5 BLVRB BMAL1 BMP3 BMP4 BMP8B BOC BRAT1 BRD1 BRINP1 BRPF3 BST2 BTBD8 BTD BZW1 C12orf57 C14orf132 C14orf39 C19orf12 C19orf84 C1QL1 C1QL4 C1RL C1orf115 C1orf159 C1orf94 C3orf52 C6orf47 C8orf33 C8orf58 C8orf88 CA5B CABCOCO1 CABP1 CABYR CACNA1G CACNA2D2 CACNB4 CADM1 CADM3 CALCB CALCOCO2 CALN1 CALY CAMKMT CAMSAP1 CAPG CAPN10 CAPN2 CAPN6 CARD11 CARMIL1 CARMIL2 CASP2 CAV2 CBLN1 CBLN2 CBR3 CBS CBX2 CCDC102A CCDC120 CCDC122 CCDC142 CCDC149 CCDC150 CCDC152 CCDC33 CCDC34 CCDC69 CCDC86 CCM2L CCN1 CCN2 CCND2 CCPG1 CD109 CD248 CD302 CD34 CD38 CD40 CD55 CD6 CD74 CD9 CD96 CDC42BPG CDCA5 CDH22 CDH23 CDH5 CDK18 CDK2AP1 CDK3 CDK4 CDK5R2 CDKN2A CDKN2C CDKN3 CDT1 CELF4 CELF5 CEND1 CENPV CEP126 CEP19 CEP55 CEP85L CERK CETN3 CFAP300 CFAP36 CFAP410 CFAP69 CFAP74 CFAP95 CGN CGREF1 CHCHD1 CHD5 CHEK2 CHERP CHGB CHMP4A CHPF2 CHRD CHRDL1 CHRM4 CHRNA4 CHRNB1 CHST1 CHST6 CHST9 CILP2 CIMIP5 CITED1 CLDN1 CLDN10 CLDN11 CLDN3 CLGN CLIC6 CLIP3 CLMN CLN6 CLU CLVS2 CMKLR1 CMTM3 CMTM7 CNFN CNN2 CNNM2 CNNM3 CNP CNTN1 COBL COCH COIL COL1A1 COL24A1 COL5A1 COL6A2 COL8A2 COL9A2 COL9A3 COMP COMTD1 COPRS COQ7 CORO2A COX6B2 COX7C COXFA4L2 CPEB1 CPED1 CPM CPNE2 CPNE7 CPNE8 CRABP1 CRABP2 CRAMP1 CRB1 CRB2 CREB3L1 CREB3L4 CREG1 CRHR1 CRIP1 CRTAC1 CRTC1 CRYL1 CSMD2 CSRP2 CTBP1 CTBS CTHRC1 CTNNA2 CTNNB1 CTPS1 CTSH CTSL CTSV CTTNBP2 CUEDC1 CUL1 CUL4A CUL7 CXCL12 CYC1 CYGB CYP20A1 CYP2J2 CYP2S1 CYP39A1 CYREN CYRIA CYTH2 CYTL1 DACT3 DAPK1 DBNDD1 DCAF15 DCHS2 DCLK3 DCP1A DDAH2 DDR1 DDX11 DDX51 DDX56 DDX6 DENND1C DERL2 DERPC DES DESI1 DGKA DHCR24 DHCR7 DHRS13 DHRS2 DHRS4 DHX33 DHX34 DHX37 DHX9 DIAPH2 DIPK1A DIS3L DKK2 DLAT DLG5 DLL1 DLX4 DMKN DNAAF3 DNAJB12 DNAJB2 DNAJC12 DNAJC6 DNASE2 DNER DNLZ DNM3 DOC2A DOC2B DOCK11 DOLPP1 DPH2 DPH7 DPP10 DPP4 DPY19L3 DPYD DPYSL4 DRAXIN DRC10 DRC4 DSC2 DSC3 DSG2 DSP DTL DTNA DTX1 DTX4 DUS1L DUS3L DUSP6 DUSP8 DVL1 DVL2 DYDC2 DYNC2I1 DYNLT5 DYRK3 E2F5 E4F1 EARS2 ECEL1 ECHDC2 ECHDC3 ECSCR EDIL3 EEF1A1 EEF1A2 EEIG1 EFCC1 EFHD1 EFNA3 EFR3B EFS EGLN2 EGLN3 EGR1 EGR2 EHBP1L1 EHD1 EHD2 EHMT2 EIF4A3 ELAPOR1 ELAVL2 ELAVL3 ELAVL4 ELF4 ELFN2 ELOVL2 ELOVL3 ELOVL6 ELP5 EMC1 EME2 EMILIN2 EML2 ENO2 ENPP5 EPB41L2 EPB41L3 EPB41L5 EPCAM EPHA2 EPHB1 EPOR ERBB3 ERC1 ERC2 ERCC5 ERG28 ERICH2 ERICH5 ERMAP ERMP1 ERO1B ESX1 ESYT1 ESYT3 ETNK2 EWSR1 EXPH5 EXTL2 F11R F12 F13A1 F7 FAAP100 FABP3 FABP7 FADS2 FAIM2 FAM110C FAM120AOS FAM133A FAM133B FAM162B FAM167B FAM174B FAM181A FAM217B FAM219B FAM241A FAM53B FAM89A FANCA FANK1 FASN FBLN5 FBP1 FBXL16 FBXL18 FBXL7 FBXO16 FBXO17 FBXO2 FBXO46 FEM1A FGD5 FGF18 FGF23 FGFR1 FGFR3 FGFR4 FHL1 FIBCD1 FJX1 FKBP1B FKRP FLCN FLNA FLRT1 FMC1-LUC7L2 FMNL1 FNDC1 FOSL2 FOXA3 FOXI2 FOXK1 FOXO3B FOXO4 FOXO6 FRAS1 FRMD5 FRMD8 FXYD1 FXYD5 FXYD7 FZD2 FZD4 FZD7 FZD9 G3BP1 GAB2 GABARAPL1 GABRA2 GABRA3 GABRA5 GABRD GABRG2 GABRQ GADD45G GAL GAL3ST1 GALNT10 GALNT12 GALNT14 GALNT18 GAREM2 GART GAS6 GAS7 GASK1B GATD1 GBE1 GBP2 GBX2 GCA GCAT GCN1 GCNT2 GCOM1 GCSAM GDAP1L1 GEM GFER GFOD2 GFRA2 GFY GGT5 GIGYF1 GIPC3 GJC1 GJD3 GLB1L2 GLI2 GLIPR2 GLRX GLT8D2 GLYATL1 GLYCTK GMDS GMEB1 GMEB2 GMPR GNAO1 GNAS GNB3 GNPTAB GOLGA3 GOLGA8Q GOLGA8T GPC3 GPC4 GPC5 GPR155 GPR157 GPR158 GPR160 GPR176 GPR4 GPR50 GPR55 GPRIN2 GRAMD1C GRAMD4 GRIA3 GRID1 GRID2IP GRIK2 GRIK3 GRIK4 GRIN2D GRM8 GRTP1 GSTM1 GTF2I GTF2IRD1 GTF2IRD2 GTF2IRD2B GTF3C6 GTSE1 GUCA1A GUCD1 GUCY1B1 GZF1 H1-0 H2AC18 H2AX H2BC12 H2BC6 H6PD HAGHL HAPLN3 HAPLN4 HCFC1 HCN3 HDAC7 HEATR1 HEBP1 HERC3 HERC5 HES5 HES7 HEYL HFE HIC2 HIF3A HIVEP2 HLA-B HLA-C HLA-DMB HLA-DQA1 HLA-E HLA-F HMCN1 HMGCLL1 HMGCR HMGCS1 HMGN5 HNRNPA1 HPCA HPCAL4 HPS3 HPSE HRH2 HS3ST4 HSD11B2 HSPA12A HSPA12B HSPA1B HSPA2 HTATIP2 HTRA1 HUNK HYCC2 IBA57 ICAM1 ICAM5 ID4 IFI30 IFI6 IFIT1 IFITM1 IFT25 IFT80 IGDCC3 IGF1R IGF2 IGFBP2 IGFBP3 IGLON5 IGSF1 IGSF3 IGSF9B IL13RA2 IL17RA IL17RD IL1RAP IMPA2 IMPG1 INAVA ING3 ING5 INPP1 INPPL1 INSIG1 INSIG2 INSM1 INSYN1 INTS5 IPO4 IRF2BP2 IRF2BPL IRS1 IRX4 ITGA2B ITGA4 ITGA6 ITIH5 ITM2A ITPKC ITPR3 ITPRIP ITPRIPL2 JAG1 JAK3 JAKMIP1 JAM2 JAZF1 JHY JMJD1C JPH1 JPH3 JPH4 JPT2 KANK2 KARS1 KAT5 KATNAL2 KBTBD4 KBTBD8 KCNA1 KCNA2 KCNA6 KCNC3 KCNG3 KCNH3 KCNH4 KCNH7 KCNIP1 KCNIP2 KCNIP3 KCNJ10 KCNJ6 KCNJ8 KCNK15 KCNK5 KCNN1 KCNN3 KCNQ1 KCNQ2 KCNQ5 KCNS3 KCTD15 KCTD19 KCTD2 KCTD7 KDM4A KDM4C KHDRBS1 KIAA0040 KIAA0753 KIF5A KIFC2 KIRREL1 KIRREL2 KIT KLF13 KLF9 KLHDC8B KLHL11 KLHL21 KLHL22 KLHL25 KLHL42 KLHL5 KLHL7 KLK1 KNDC1 KPNB1 KPTN KREMEN1 KREMEN2 KRT222 KSR1 L1TD1 L3HYPDH L3MBTL3 LACTB LAMA3 LAMA5 LAMB1 LAMP3 LANCL2 LANCL3 LAPTM5 LARGE2 LAYN LBHD1 LCP1 LCTL LDB2 LDLR LEF1 LETM1 LGALS1 LGALS3 LGI4 LHFPL3 LHFPL4 LIMD1 LIN7A LINGO1 LINGO2 LIPG LIPH LLGL1 LLGL2 LMO3 LMO7 LMOD1 LMTK3 LNP1 LONRF2 LONRF3 LOX LOXL1 LPCAT2 LPIN1 LPP LRAT LRBA LRFN1 LRMDA LRP3 LRP5 LRRC3B LRRC4 LRRC41 LRRC69 LRRN1 LRRTM4 LSM7 LSP1 LSS LURAP1L LYN LYNX1 LYPD3 LZTS2 MACROH2A2 MAGED4B MAGI1 MAL MAN1A1 MAN2A2 MANBA MANSC1 MAOA MAP2K1 MAP2K7 MAP3K15 MAP3K21 MAPK1IP1L MAPT MARCKSL1 MAST1 MATK MAU2 MBD3 MBOAT1 MCAM MCC MCF2L2 MCM2 MCM3AP MCM5 MCM7 MCUB MDGA1 MDP1 ME1 MED24 MEGF10 MEGF11 MEIG1 MEIOC MEIS2 MELTF MEPCE MEST METTL16 METTL9 MEX3B MGARP MGAT2 MICAL1 MIDN MISP3 MKNK2 MLF1 MLLT1 MLLT3 MLXIPL MMAA MMAB MME MMP14 MMP25 MOCS3 MORN2 MOV10 MOXD1 MPDU1 MPP7 MPPED1 MRM2 MRPL54 MRPS24 MRPS26 MRPS7 MRTO4 MSANTD3 MSANTD3-TMEFF1 MSI1 MSMO1 MSX1 MSX2 MT-ATP6 MT-ATP8 MT-CO2 MT-CO3 MT-CYB MT-ND1 MT-ND2 MT-ND4 MT-ND4L MT-ND5 MT-ND6 MT1E MT1F MT1X MT2A MTA1 MTA2 MTA3 MTARC2 MTG2 MTHFD1L MTHFS MTRES1 MTURN MUC3A MUSK MVD MVK MXI1 MYBL1 MYC MYO19 MYO1D MYO6 MYRF MYT1 NAB2 NABP1 NACC1 NALF1 NAP1L2 NAT16 NCAM1 NCAM2 NCAN NCCRP1 NCDN NCEH1 NCKAP1L NCOA7 NCSTN NDNF NDRG1 NDRG2 NDST1 NDUFAF2 NDUFAF5 NDUFB11 NDUFB4 NDUFC2 NEDD4L NEDD8-MDP1 NEFH NEFL NEFM NEK6 NES NEURL1B NEURL4 NEUROG3 NFATC1 NFATC2 NFE2L3 NGEF NGFR NID1 NIPAL3 NKD1 NKD2 NKX6-2 NLGN3 NME6 NME7 NMNAT2 NMRK1 NMU NOP2 NOTUM NPEPL1 NPIPA2 NPIPB2 NPIPB3 NPL NPM2 NPR1 NPTX2 NRG1 NRGN NRSN1 NRXN1 NRXN2 NSG1 NSG2 NSUN4 NTHL1 NTS NUAK1 NUAK2 NUDT15 NUDT16L1 NUP62CL NXPH3 OAS3 OCLN OGDHL OGFOD3 OIP5 OLFM1 OLFM2 OLFML2A ONECUT2 OPTN OR1F1 OR2A5 OSBPL6 OSBPL8 OSTF1 OTUB1 OTULINL P2RY11 P3H3 P4HA2 PABPC1L2A PABPC1L2B PABPC4L PACSIN3 PADI2 PAIP2B PAK3 PAK4 PAK5 PALM3 PALMD PAQR5 PAQR9 PARP11 PARVA PARVG PATZ1 PAX5 PCBP3 PCDH10 PCDH11X PCDH11Y PCDHA11 PCLO PCNT PCP4L1 PCSK1 PCSK1N PCSK2 PCSK5 PCSK6 PCSK9 PCYT2 PDCD11 PDE12 PDE4A PDE4B PDE8A PDF PDGFB PDK4 PDLIM1 PDLIM3 PEAR1 PELI2 PEMT PENK PFAS PFKFB2 PFKM PGAM5 PGAP2 PGGT1B PGRMC1 PHACTR1 PHACTR3 PHF10 PHF2 PHF5A PHLDA1 PHLDA3 PHLDB1 PHYHIP PI4K2B PIAS4 PIDD1 PIEZO1 PIEZO2 PIGW PIK3AP1 PIK3C2B PIK3CD PIK3R5 PIM1 PIPOX PITPNM3 PLA2G3 PLA2G4A PLA2G7 PLA2R1 PLAAT3 PLAGL1 PLAU PLBD2 PLCB2 PLCL1 PLCXD1 PLCXD2 PLEKHA4 PLEKHB1 PLEKHD1 PLEKHG2 PLEKHG5 PLEKHH1 PLEKHH2 PLEKHJ1 PLEKHO1 PLOD2 PLP2 PLPP2 PLPP3 PLS1 PLXDC1 PLXNA2 PLXNB1 PMEL PMF1 PNO1 PNPLA3 PNRC1 PODN PODXL POFUT4 POLR1B POLR2A POLR2D POLR3GL POM121 POMGNT1 POPDC3 POU2AF3 POU3F1 POU4F1 PPAN-P2RY11 PPARG PPARGC1A PPARGC1B PPFIBP2 PPIC PPM1J PPM1N PPP1CB PPP1R14A PPP1R14B PPP1R14C PPP1R15B PPP1R16B PPP1R1B PPP1R1C PPP1R8 PPP2CA PPP2R2C PPP3CA PPP4R1 PPP4R4 PPRC1 PRAF2 PRCP PRDM11 PRDM15 PRELID2 PREX1 PRKAR1B PRKCB PRKCD PRKCG PRKCI PROB1 PROCR PROS1 PRPF3 PRPF8 PRRC2B PRRG1 PRRG3 PRRT2 PRRT4 PRRX2 PRSS12 PRSS35 PRXL2C PSD PSD2 PSMB8 PSMG3 PSTPIP2 PTBP1 PTER PTGES PTGR1 PTGS1 PTPN18 PTPN5 PTPRD PTPRN2 PTPRO PUS1 PUSL1 PWWP3B PXDC1 PXK PYGL PYGO2 PYM1 QKI QPCT QTRT1 RAB11FIP4 RAB27B RAB29 RAB33A RAB34 RAB37 RAB3A RAB3B RAB3C RAB3IP RAB40C RAB7A RABEP2 RAC2 RAD51D RADX RAI2 RALGDS RAMP2 RAPGEF1 RARB RARG RASD2 RASGEF1A RASGRP2 RASL12 RASSF2 RASSF5 RAVER1 RBFOX3 RBM14 RBM15 RBM15B RBM20 RBM3 RBM45 RBP1 RBP7 RCAN3 RCBTB2 RCC1 RCC1L RCC2 RCN3 RDH13 RELT REPIN1 RET REXO1 RGL3 RGMA RGPD6 RGS10 RGS17 RGS4 RGS6 RGS7 RHBDD3 RHEB RHOF RHOJ RHOU RIGI RIMS2 RINL RIPOR1 RIPOR2 RNASE4 RNF227 RNH1 RNPEPL1 ROBO3 RPL22 RPL6 RPS8 RRM2 RRP1 RSPO4 RSPRY1 RTBDN RTN4RL1 RTN4RL2 RUNDC1 RXRG S100A2 S1PR1 S1PR3 SALL2 SAMD10 SAMD4A SAMD9 SAMD9L SAMHD1 SAT2 SAYSD1 SBK3 SCAMP1 SCCPDH SCD SCN1A SCN3A SCN3B SCN4A SCNN1D SCO2 SCPEP1 SCRIB SCUBE3 SDK1 SELENOP SELL SEMA3D SEMA4C SEMA4G SEPHS1 SEPTIN3 SEPTIN4 SEPTIN6 SERPINB9 SERPING1 SERPINH1 SERPINI1 SESN3 SETD1B SETD6 SETD7 SEZ6L2 SF3A2 SFMBT2 SFRP2 SFXN5 SGIP1 SGSM1 SH2B3 SH3BGR SH3BP5 SH3GL3 SH3KBP1 SH3RF1 SHANK1 SHBG SHC2 SHE SHFL SHISA7 SHROOM3 SHTN1 SIAE SIAH3 SIRAL1 SIRT7 SIX5 SKAP2 SKI SLC12A2 SLC12A5 SLC12A7 SLC13A5 SLC16A10 SLC16A3 SLC16A7 SLC17A7 SLC18A3 SLC18B1 SLC19A3 SLC1A1 SLC1A2 SLC20A1 SLC25A22 SLC25A23 SLC25A27 SLC25A29 SLC25A30 SLC2A1 SLC2A12 SLC2A4 SLC2A6 SLC30A3 SLC35B2 SLC35D1 SLC35D2 SLC35E1 SLC35E2B SLC35F2 SLC37A1 SLC37A2 SLC38A12 SLC39A8 SLC40A1 SLC43A3 SLC45A1 SLC46A3 SLC4A10 SLC4A11 SLC4A8 SLC5A6 SLC66A1 SLC66A3 SLC6A1 SLC6A15 SLC6A9 SLC7A10 SLC7A2 SLC7A6 SLC8A1 SLC8A2 SLC9A9 SLCO4C1 SLFN13 SLIT1 SLIT3 SLITRK1 SLITRK3 SMAD9 SMARCA4 SMARCD1 SMG5 SMG9 SMIM10 SMIM24 SMN1 SMN2 SMO SMOC1 SMPD4 SMYD3 SMYD5 SNAP25 SNAPC4 SNCA SNCB SNRNP70 SNX15 SNX2 SNX22 SNX25 SNX33 SOCS3 SOCS7 SOD3 SORBS1 SORCS1 SORCS3 SOX4 SP100 SPA17 SPACA6 SPAG6 SPAG7 SPARC SPATA6L SPATS2L SPEF2 SPEG SPHK1 SPIN4 SPINDOC SPINT1 SPIRE2 SPOCK2 SPOCK3 SPOUT1 SPSB1 SPTBN5 SRCAP SRCIN1 SRF SRM SRRM2 SRRM3 SRRT SRSF2 SRSF3 SRSF6 SRSF7 SRSF9 SSBP3 SSC5D SSH1 SSH3 ST3GAL2 ST3GAL3 ST3GAL4 ST3GAL5 ST6GALNAC5 ST8SIA3 STAC2 STAT5B STBD1 STC1 STEAP1 STK26 STK36 STK40 STOM STOML3 STRA6 STX1B STX3 STXBP1 STXBP2 SULT1B1 SULT1C2 SULT2B1 SURF2 SURF6 SUSD3 SUSD4 SUV39H1 SVIP SVOPL SYDE1 SYN1 SYNCRIP SYNDIG1 SYNPO SYNPO2 SYNPR SYNRG SYP SYPL2 SYT13 SYT14 SYT17 SYT7 SYT9 SYTL4 TACR3 TADA2B TAF4B TAF5L TAF6L TAF8 TAFA4 TAGLN3 TAL1 TAMALIN TAPBPL TARBP2 TAX1BP3 TBC1D14 TBC1D24 TBC1D31 TBC1D8B TCEAL2 TCEAL3 TCEAL4 TCEAL5 TCEAL7 TCF15 TCF3 TCF7 TCHP TDRD7 TDRP TEC TEDC2 TELO2 TEN1 TENM1 TESC TESMIN TEX15 TEX26 TF TFEB TFPI TFPT TGFBR3L TGFBRAP1 TGIF2 THBS1 THBS2 THEM4 THEMIS2 THOC6 THOP1 THPO TIE1 TIGD5 TIMCC TIMELESS TIMM44 TIMP3 TINCR TJAP1 TJP3 TKFC TKT TLCD2 TLCD4 TLE2 TLR1 TM7SF2 TM9SF1 TMBIM1 TMCC3 TMED1 TMEM100 TMEM102 TMEM119 TMEM130 TMEM132E TMEM134 TMEM151A TMEM200A TMEM200B TMEM200C TMEM222 TMEM229B TMEM240 TMEM255A TMEM255B TMEM26 TMEM271 TMEM35A TMEM37 TMEM39B TMEM45A TMEM54 TMEM59L TMEM63C TMEM74 TMEM8B TMIE TMSB4X TNFAIP2 TNFAIP8 TNFRSF19 TNIP2 TNN TNNT1 TOE1 TONSL TOP3A TOP3B TOX2 TP53I11 TP53I3 TPBGL TPD52L1 TPM1 TPMT TPP1 TPPP TPPP3 TPTEP2-CSNK1E TRH TRIM11 TRIM14 TRIM28 TRIM36 TRIM38 TRIM47 TRIM6 TRIM66 TRMT1 TRMT2A TRMT61A TRPC3 TRPM8 TRRAP TSHZ2 TSHZ3 TSKU TSPAN15 TSPAN7 TTC33 TTC39A TTYH1 TUBA4A TUBB TUBB4A TULP3 TXLNA TXLNB TXNDC15 TXNDC16 U2AF1L4 U2AF2 UAP1L1 UBE2E3 UBFD1 UBIAD1 UBLCP1 UBXN6 UCK1 UCP1 UFC1 UGDH UGT3A2 UGT8 ULBP1 ULK1 UNC119B UNC13A UNC5A UNG UNK UNKL UPF1 URB1 URB2 USP21 USP4 UXS1 VANGL2 VAV3 VCL VEGFC VGLL3 VGLL4 VIPAS39 VIPR2 VPS13A VSIG10L VSNL1 VWA5A VWF WASF1 WDR18 WDR3 WDR4 WDR49 WDR5 WDR6 WDR72 WFIKKN1 WHRN WIF1 WIPF1 WIPF3 WIZ WLS WTIP WWOX XKR8 YBX2 YJEFN3 YRDC ZBTB3 ZBTB37 ZBTB9 ZC3H3 ZC3H7B ZC3HAV1 ZCCHC12 ZCCHC17 ZDHHC11B ZDHHC15 ZDHHC18 ZDHHC19 ZDHHC7 ZFTA ZFYVE28 ZMAT2 ZMYM3 ZMYND19 ZNF215 ZNF219 ZNF282 ZNF3 ZNF324 ZNF333 ZNF335 ZNF385D ZNF415 ZNF428 ZNF446 ZNF48 ZNF490 ZNF496 ZNF512B ZNF543 ZNF544 ZNF548 ZNF554 ZNF574 ZNF587 ZNF592 ZNF598 ZNF696 ZNF710 ZNF740 ZNF746 ZNF764 ZNF804A ZNF837 ZNHIT2 ZXDC ZYG11A

Column: 41380_2025_2967_MOESM8_ESM.xlsx-VPA_SFN-control_DEGs-Day_31_ASD_organoid_DEGs_Mariani_et_al_Cell_2015
Genes (320): ABCG2 ABLIM3 ACTL6B ADAM23 ADAMTS6 ADD2 ADM AFF2 AFP AGAP2 AHNAK2 AKAP6 ANG ANKS1B ANO5 APBA2 ARHGAP33 ARPP21 ATCAY ATP1A3 ATP2B3 ATP8A1 ATP8A2 B3GAT1 B3GNT8 B4GALNT1 BCL11B BCL3 BEND4 BEX2 BST2 C1QL1 C1QL4 C3orf52 CACNB4 CADM3 CALY CAPG CARD11 CCDC152 CCDC69 CD55 CD74 CD9 CDK18 CDK5R2 CELF4 CELF5 CEND1 CGN CGREF1 CHD5 CHRDL1 CHRNA4 CHST1 CLDN11 CLDN3 CLGN CLVS2 CMKLR1 CMTM7 CNTN1 COBL COX6B2 COXFA4L2 CPNE7 CRABP1 CRB1 CRHR1 CRTAC1 CSMD2 CTHRC1 CTNNA2 CXCL12 CYP2S1 DCLK3 DLL1 DMKN DNER DOC2B DPP10 DPP4 DSC2 DSC3 DSG2 DSP DTX1 DUSP8 EEF1A2 EFR3B EGR1 EGR2 EHD2 ELAVL2 ELAVL3 ELAVL4 ELF4 ELFN2 ELOVL2 EMILIN2 EPCAM ERBB3 ERC2 EXPH5 F11R FABP7 FAIM2 FAM89A FBXL16 FHL1 FOSL2 FOXA3 FOXO4 FOXO6 FRMD5 FXYD5 FXYD7 GABRA5 GABRD GBP2 GDAP1L1 GLB1L2 GNAO1 GPR176 GPR50 GRIA3 GRID1 GRIK3 GRIK4 HCN3 HES5 HLA-E HPCAL4 HTATIP2 ICAM1 IFI6 IFITM1 IGF2 IGFBP3 IL13RA2 INSM1 ITPR3 ITPRIPL2 JAKMIP1 JPH4 KCNA6 KCNH3 KCNH4 KCNIP1 KCNIP2 KCNJ10 KCNJ8 KCNK5 KCNN1 KCNN3 KCNQ2 KIAA0040 KIF5A LCP1 LEF1 LGALS3 LHFPL4 LIPH LLGL2 LMO7 LONRF2 LRRC3B LYPD3 MAN1A1 MANBA MAPT MAST1 MDGA1 ME1 MEGF10 MEGF11 MEIG1 MEST MKNK2 MME MPPED1 MRPS26 MSX2 MT1E MT2A MYO1D MYT1 NCAM1 NCAN NDRG1 NMNAT2 NRGN NRSN1 NRXN1 NRXN2 OAS3 OCLN OLFM1 ONECUT2 OSBPL6 PADI2 PAIP2B PAK3 PARVA PCLO PCP4L1 PCSK1N PCSK2 PDE4A PDK4 PDLIM1 PHACTR1 PHYHIP PLCXD2 PLOD2 PLP2 POU3F1 PPARG PPP1R14C PPP1R16B PPP2R2C PPP4R4 PRKCB PRKCG PSD PSD2 PTGES PTPN5 PTPRN2 PTPRO PYGL RAB34 RAB3A RAB3C RASD2 RASGRP2 RASSF2 RBFOX3 RGL3 RGMA RGS17 RGS6 RGS7 RHOU RNASE4 RTN4RL2 SCN1A SCN3A SCN3B SCUBE3 SERPINB9 SGIP1 SGSM1 SHANK1 SHISA7 SKAP2 SLC12A2 SLC17A7 SLC19A3 SLC1A2 SLC2A1 SLC30A3 SLC35D2 SLC35F2 SLC40A1 SLC4A8 SLC6A1 SLC7A2 SLC8A2 SLIT1 SLITRK1 SNCA SNCB SOCS3 SORCS1 SORCS3 SP100 SPINT1 SRCIN1 SRRM3 SSH3 ST8SIA3 STAC2 STBD1 STOM STX1B STXBP2 SULT1B1 SUSD4 SYNPR SYP SYT13 TAGLN3 TEX15 TFPI THBS1 TMBIM1 TMEM132E TMEM229B TMEM37 TMEM45A TMEM59L TMEM63C TMEM74 TOX2 TPPP TRIM36 TRIM38 TRIM6 TSPAN7 TTYH1 UNC13A UNC5A VGLL3 WWOX YBX2 ZC3HAV1 ZCCHC12 ZDHHC19 ZNF385D

Column: 41380_2025_2967_MOESM8_ESM.xlsx-VPA_SFN-control_DEGs-SFARI_ASD_genes_Jan_2024
Genes (151): ACE ACHE ACTB ACTL6B ACTN4 ADCY5 AFF2 AGAP2 ALDH5A1 ANKS1B APBA2 ATP1A3 ATP6V0A2 BAIAP2L1 BCORL1 C12orf57 CACNA1G CADM1 CARD11 CD38 CDH22 CELF4 CTNNA2 CTNNB1 CTTNBP2 CUL7 DHCR7 DHX9 DLL1 DNER DPP10 DPP4 DPYD DYDC2 EEF1A2 ELAVL2 ELAVL3 ELOVL2 EPHB1 FGFR1 FLNA GABRA3 GABRG2 GALNT10 GALNT14 GBE1 GIGYF1 GNAS GPC4 GPC5 GRIA3 GRID1 GRID2IP GRIK2 GRIK3 GRIK4 GSTM1 GTF2I HCFC1 HIVEP2 HLA-B INPP1 IRF2BPL JMJD1C KATNAL2 KCNA2 KCNJ10 KCNQ2 KCNS3 KDM4C KPTN LAMB1 LDLR LMTK3 LRBA LRRC4 LZTS2 MAOA MAPT MBD3 MEGF10 MEGF11 MEIS2 MSX2 NACC1 NFE2L3 NLGN3 NRXN1 NRXN2 NUAK1 P4HA2 PAX5 PCDH10 PCDH11X PCDHA11 PCLO PHF2 PLXNB1 POLR2A POMGNT1 PPP1R1B PPP2CA PPP3CA PREX1 PRKAR1B PRKCB PRPF8 RASSF5 RGS7 RHEB RIMS2 SCN1A SCN4A SETD1B SEZ6L2 SH3RF1 SHANK1 SKI SLC12A5 SLC1A1 SLC1A2 SLC25A27 SLC45A1 SLC4A10 SLC6A1 SLC9A9 SMARCA4 SNAP25 SORCS3 SRCAP SRRM2 STXBP1 SYN1 SYNCRIP SYP SYT17 TBC1D31 THBS1 TMEM134 TMEM39B TOP3B TRRAP TSHZ3 TSPAN7 UNC13A WASF1 WDR5 WWOX ZMYM3 ZNF548 ZNF804A
